Paper: PMC6702745
Source: Rummagene, which extracts columns of genes from supplementary tables. Genes are given as human symbols even where the study used another organism, and not in the table's order.

Column: 12885_2019_Article_5965.nxml--GENE
Caption: according to the repository of disease-gene associations from text mining of the literature DISEASES [8**2**]  Candidate genes to discriminate between LUAD and LUSC in terms of gene expression levels, functions or prognosisMUC5BHABP2MUC21KCNK5ICA1CSTAP2RY1ANXA8FZD7ITGA6CHST7ACOX2ALDOCAQP5ARSEFABP5SLC2A9NRCAMAGR2SPDEF
Genes (20): ACOX2, AGR2, ALDOC, ANXA8, AQP5, ARSL, CHST7, CSTA, FABP5, FZD7, HABP2, ICA1, ITGA6, KCNK5, MUC21, MUC5B, NRCAM, P2RY1, SLC2A9, SPDEF

Column: 12885_2019_5965_MOESM7_ESM.xlsx-cox_table_LUSC-TABLES3
Caption: than 0.05 were ITGA6 and FABP5 in LUAD and ICA1 in LUSC (Additional file **7**)  Table S3 Survival analysis. The table contains all the data from the cox regression on the candidate genes. (XLSX 14 kb)
Genes (13): AGR2, ALDOC, AQP5, ARSL, CSTA, FABP5, FZD7, HABP2, ICA1, ITGA6, MUC5B, SLC2A9, SPDEF

Column: 12885_2019_5965_MOESM7_ESM.xlsx-cox_table_LUAD-Unnamed_0
Genes (11): ALDOC, AQP5, ARSL, FABP5, ICA1, ITGA6, KCNK5, MUC21, MUC5B, SLC2A9, SPDEF
